Source: Rummagene, which extracts columns of genes from supplementary tables. Genes are given as human symbols even where the study used another organism, and not in the table's order.

Genes (6): CCL5 CXCL10 IL10 IL6 MMP2 RPS26
Column: biomedicines-10-01371.nxml--Gene
Caption: 36B4 and RPS26, as reference housekeeping genes. Primers used for RT-qPCR are summarized in **Table 1**  Primers used for RT-PCRIL1βIL6IL10TNFαTGFβIFNγCCL5CXCL10MMP236B4RPS26

Paper: PMC9219693
